Source: Rummagene, which extracts columns of genes from supplementary tables. Genes are given as human symbols even where the study used another organism, and not in the table's order.

Genes (41): EREG WHRN PDE4D PARS2 TBKBP1 PITPNM2 CA1 ADAMTSL4 MPHOSPH6 SETD5 RASGEF1B ABCD3 ANKRD22 TRMT1L ID1 SLC11A2 TSPYL5 SNAI1 C1orf87 C9orf40 BATF2 CCSAP CXCL3 CRABP1 TRIM36 DDX3Y IRS2 ZSWIM3 PER1 STK35 CCL20 ADGRA3 SLC16A3 ZNF507 KRT2 IL1A IFNG SOD2 SPART PANX2 FBLN2
Column: 1756-0500-6-491.nxml--mRNA

Paper: PMC4222092
